Paper: PMC5061668
Gene lists read by software from the paper's tables and supplementary files (Rummagene). Names were converted to human gene symbols, whatever the organism studied; row order is not kept.

Column: 13568_2016_Article_254.nxml--Sable
Caption: Simpson index, with upper and lower confidence intervals for OTUs are presented in Table **3**  Total number of sequences, coverage, number of phylotypes and inverted Simpson with lower and upper confidence interval limitsW1W2W3C1C2C3C4C5C6C7C8C9C10C11C12C13C14
Genes (9): C9, C3, C12orf57, C4A, C7, C6, SUPT20H, C5, C2
